Source: Rummagene, which extracts columns of genes from supplementary tables. Genes are given as human symbols even where the study used another organism, and not in the table's order.

Genes (143): ABCD1, ABCD3, ABCD4, ACAA2, ACAD11, ACADS, ACADVL, ACAT1, ACAT2, ACO1, ACO2, ACOX1, ACOX3, ACY1, ADPGK, AGPAT2, AKT1, ALDH18A1, ALDOA, ALDOC, ARG2, ASL, ASS1, BPGM, CDC42, CHDH, CPS1, CPT2, CS, CSK, CYP51A1, DAG1, DECR1, DGAT1, DHCR24, DOK1, DOK2, DUSP6, EBP, ECHDC1, ECHDC2, ECHS1, ECI1, ECI2, EHHADH, ETFDH, F11R, FDFT1, FDPS, FOXO1, FOXO3, FYB1, GAPDH, GCDH, GLP1R, GLP2R, GPAT3, GPI, GPR171, GRAP2, GRB2, HK1, HK2, HMGCR, HMGCS1, HSD17B4, HSD17B7, IDH1, IDH2, IDI1, INPP5D, ITK, ITPR1, IVD, KLRB1, LAT, LAT2, LCK, LCP2, LDHA, LDHB, LSS, MAG, MALT1, MAP3K1, MAP3K3, MAPK1, MAPK3, MAPK8, MAPK9, MCAM, MDH1, MDH2, MGAT2, MSMO1, MTTP, MVD, MVK, NFATC1, NFATC2, NFATC3, NSDHL, OAT, OGDH, OTC, P2RX7, PDK1, PECAM1, PEX7, PFKL, PFKP, PGK1, PKM, PMVK, PPP3R1, PTEN, PTPN22, PTPN6, PYCR2, PYCR3, RASGRP1, SDHA, SDHB, SDHC, SLC16A1, SLC16A3, SLC25A15, SLC27A1, SLC27A2, SOAT2, SOS1, SQLE, SREBF2, SRM, SYK, THEMIS, THEMIS2, TPI1, TYSND1, UBASH3B, VIPR2, WAS, ZAP70
Column: elife-70055-supp4.docx-0-Abbreviation
Caption: protein copy numbers (mean from at least three biological replicates). For protein names, see **Supplementary file 4**  Abbreviations and protein names.(related to Figures 4—8): Abbreviations and full protein names of proteins mentioned in the text and figures

Paper: PMC8463072
